Gene lists read by software from the paper's tables and supplementary files (Rummagene). Names were converted to human gene symbols, whatever the organism studied; row order is not kept.

Genes (1645): DLGAP5, SMAD3, ATP8A2, PTGER3, SMAD2, ADAMTS18, COPB1, CASP2, ACTG1, BMP10, NUP35, ACKR1, SEMA4F, ARID1A, GGT7, MICAL1, JAK2, MRPL22, ID1, MT3, H4C13, SCN3B, KERA, PRKCI, MICU2, GLI2, GRIA2, KLHL22, RNF175, RUNDC3A, DDHD2, CXADR, GOT1, SST, SUN5, GSK3B, BET1L, CACNA1H, DICER1, EIF3E, RPSA, PTGS2, TMEM14C, KRTAP5-9, SLC6A4, ITGA2, ALDOA, LGALS3, ABCG8, SHMT1, PIK3R3, DSG1, EIF5A, HP1BP3, ALB, SYCN, NUMB, DEPDC5, TOPORS, SCNN1G, CAVIN4, SOHLH2, EGFR, PRPF8, FJX1, VAV2, SACK1G, SNTA1, PCM1, POLR2H, HRG, PEX13, IFNA7, REST, TRIM28, ZAN, UCP1, AKR1C3, FAM162A, DNAAF2, SLC34A2, DPM1, MAP2K1, ACTN4, CEP20, CDK4, GIPC1, SLC35D1, CHRNA3, PSMA4, MEF2C, LAMTOR5, FABP3, H3C7, SYT11, AKAP5, WNT3A, SLC22A9, PRKACA, ENTPD8, ANKRD1, FOXA2, ZNF735, CEBPA, JMY, AGTR2, PIK3R2, KCNQ5, VAMP2, DCAKD, ACVR2B, KCNMB1, MCM2, CASP1, PSMB8, TBXAS1, SLC13A2, CYP17A1, RPL10A, ASNS, UBE2J2, CPS1, HAND2, FZD4, DAPL1, TMSB4X, TBC1D20, ENAM, SCO1, SMOC1, ITGA5, PEA15, SDHC, DDX41, PRKD1, CXCL12, BHLHA15, RAP1A, GNG4, ANXA1, NUP50, MAPKAP1, FOXJ1, TMUB1, AXIN1, CD40LG, WNT5A, APOBEC3B, LGALS1, CER1, CCL2, NFATC4, BYSL, ENO3, GSK3A, DGKD, CCL11, ACTN1, RPL19, GAL3ST4, FAM131B, ALKBH8, CDC42EP3, ACSBG2, SQSTM1, CAV1, ADRA2B, HIC1, ALK, CENPL, ACSL1, RAB6A, NLRP12, PRKAB1, MACROH2A2, USP29, PML, CD3G, MOB2, HLA-DRB5, PROZ, EYA1, TRIM16, FGFR2, MAGEA2B, NHP2, BAG4, NCOA2, F3, PDE4B, FOXK1, STAT5B, UMODL1, PTPRR, DNMT3A, OR2AT4, PRKCD, SFRP4, PTDSS1, SYT16, EPAS1, WDR36, EOMES, PPT1, CUX1, CETN3, SCN1A, HLA-DRB3, JAG1, SERPINB12, OGN, RDX, SLCO1B1, SLC6A16, ADRB1, WT1, KCNE1, RILP, SHROOM2, LRP4, EFNA1, C1QL3, CCT2, CASC3, CYP2D6, OXR1, PRKDC, PAPSS2, SMOC2, AHCY, OAZ3, GPM6B, ASS1, GAS2L2, WWP1, BAD, SCARB1, CYCS, MGAT5, SNAPC5, MRPS2, CIMAP2, IL1R1, TUSC2, GGTLC2, FGF10, CDKN1A, H1-3, IFNG, SALL1, FOXL2, GP1BB, PIBF1, NDUFA8, DMRT2, EXOSC9, OPRM1, SPAG4, GAST, MALT1, PRG3, LARP1B, UQCRB, BAG5, PRORP, STAT5A, KIF2B, CYP4V2, DES, BRCA1, PPARD, SLC4A1, KCNRG, SFPQ, BAZ1A, NT5E, MYH7B, ARHGAP4, CCP110, OPA1, STX6, PSMD2, CLN6, GLUD2, MBL2, SLC7A5, CCDC85C, POT1, CNP, ETV4, RPL24, POLR2B, TDRD12, ASAH1, ABLIM3, SGSM3, PPP5C, PRKN, KRT78, TFAP2B, ATG4A, MAP4, PLA2G10, DMTN, SEC16B, GNL3, TCIRG1, TNFSF13, NOCT, ATP2B2, KCNS2, GRIK1, WNT9A, SLC41A2, FRS2, KIF6, SRD5A1, HMGB1, N4BP2, RP1L1, ACSF2, UBB, FGF8, SIAH3, SCN2B, FAF1, GOLGA4, CYP2C19, ORC3, HOXA7, MPV17L, SKIL, LSM14A, MCFD2, WNK1, RAB22A, B3GNT8, COL25A1, RPA3, HLA-DRB1, IL3, ZC3HAV1, APOH, PIWIL2, NGB, ACBD3, ATG5, CALCA, NEUROG1, WNT10B, PRKACG, SLC26A7, SNX27, DNAH5, CLN3, DLX5, FLRT2, SAMD8, LDHC, ATP2A1, MPP2, ZP3, FLT3LG, SLC16A14, LIG4, RPS6, ASIC2, SLC5A3, PKN3, ESPL1, CDK1, CRCP, RPA2, ADAMTS19, GALNT4, CP, SMURF2, EPHA2, CST3, CRHR2, SLCO6A1, RAPGEF1, CHMP4C, TNFRSF25, P2RY1, CELA2A, ALOX12, DHRS3, NEK6, GIGYF2, NTSR1, PTGIS, CMAS, CDH2, WHRN, SEC31A, IP6K1, FRMPD4, CNTRL, WDR1, KLC3, HNRNPA0, LHFPL5, SLC26A11, GPR149, RB1, ADRB2, GABRR2, DUSP22, PFKFB1, CTNNB1, HMGCR, HDAC11, IRX3, EDN2, GADD45G, GFI1, PRKAR1B, ZC3H11A, PGM5, CREBBP, IRAK2, CCDC40, NPHP3, NDUFV2, GML, SNAI2, P4HB, PI4K2A, GRIN2C, CEACAM1, CRY1, GATA2, FMN1, FEZF1, HAX1, LIF, RAPGEF3, MEF2D, TUBB4B, PSMB11, SETD1B, DUOX2, PSMB10, CCR2, HEY1, CCL20, COPS8, MCM10, HK2, PSMB1, CYP26B1, TLR1, HOXA1, ROCK1, NDFIP1, WNT7A, PSME2, PCOLCE2, DYNC1LI1, NANOS2, VEGFD, YBX3, ALDH7A1, GZMM, IL22RA1, SS18, SOX11, CD80, PSMA1, CPEB4, SLC12A6, PPP2R1A, IFNB1, PHLPP1, GAD2, BFSP2, GPC4, JUNB, HMGCLL1, PNRC2, RBSN, TMPRSS6, MYLIP, GRIA4, KCNJ8, NUP160, SLC1A2, PALM, PFN2, SPC25, URAD, CLIC1, PIK3CB, CD1A, ALX4, SNAP23, ECHDC2, ATP6V0D2, BBS5, NEUROD1, MYC, PPP1R15A, OR9I1, ACTR3C, RASGRP2, ZC3H12A, HRH4, SSB, NME8, C5AR2, VAPA, G6PC2, ARF1, NPTN, A2ML1, ACLY, ARNT, EPS8, PEX5, CYB5R3, FOXS1, LMCD1, TAF4B, OLFM1, POLB, COL3A1, SLC27A1, CAMK2A, ROS1, GLS2, BMERB1, PIK3R1, FGF16, MBP, DPEP2, RIPK2, GRK2, FOXC2, CLPX, MAPK7, SIRT1, PLD6, GZMK, TNFRSF21, GLI3, NKX2-5, OSBPL8, MAMSTR, SLC11A2, FLCN, RCN2, ZNF451, KCNJ4, SPG11, EPB42, ETHE1, GDF11, VAPB, CXCL9, ZC3H8, DAB2IP, ITGA3, LRRTM4, ECE1, LRP5, USP18, CRACR2A, SLC5A9, IL4R, KIDINS220, TRADD, RPL28, SKA2, MCM7, MAPK14, CTSW, CUL3, SMPD1, EHMT1, IDH1, ITGB7, FAAH, SRC, MSH5, RAD21, NLRC4, ECH1, PIK3CG, CORT, CDK5, SLC17A5, CEP104, FGF4, SCN9A, IL12A, ASPNAT, MRPS15, GFPT2, NFE2, NSUN3, LDLR, EHF, PRL, CDC25C, DNAH8, CBL, NT5C1B, PSMA3, FBXO7, SSR3, LARP4B, GJB2, NCF2, MRPL9, CNTF, CENPI, KIF13B, HNF4A, TGFBR1, ARG1, COL6A6, OR52H1, NOP58, MINPP1, PIP4K2B, VWC2, RPL13, ERBB4, CRTC2, TNFRSF11B, ATP6V1D, CD244, CCND1, UVRAG, NODAL, EEF2, IFNA14, CCK, CRYBA1, HDGFL2, TAB1, CHRNA10, EPPIN, NGEF, CHMP7, NLE1, CHMP4A, SESN2, MC1R, IL25, TLR3, CALCR, ATP5MG, NUDT21, SPHK2, EFNA4, CNTN2, UMOD, CDK2, SLC9A9, BMP7, RBKS, PPARGC1B, IFT88, AMER3, RAB32, GYG1, ATP5F1D, PPP2R2A, PSMD10, SCN8A, COMMD9, PEG10, MKS1, SF3A1, GSR, ELMO1, ASXL1, TNFSF13B, RSPH9, SDCBP, ICE1, MIS18BP1, MIF, RHOA, TSPO, ILK, GNA13, ELMO2, TDRD9, ADCYAP1, SOCS2, COQ8A, SNPH, HAL, RPL35, PCNA, PTEN, TXLNA, TAF7, SF3B6, ERCC1, PKMYT1, TJP2, PLK2, CXCL1, CAV3, SLC35B4, LAMP1, PDGFA, CD74, SIX1, DIXDC1, HPSE2, VAMP7, SNCA, FGFR4, TFAP2A, TNIP1, OR8B2, OR5M8, PSMD11, TAF12, DSP, EPHA7, EDNRB, PARM1, RPS6KA2, LARGE2, SLA2, SHC1, NFYC, SOCS5, GATA3, DSCAM, IDI2, ADGRB1, IRF8, HAUS3, ATP2A3, VEGFB, ZCCHC8, LMNA, DOCK7, LHX1, TEX14, HTRA1, TNC, PPM1D, CAD, HSD11B1, SYK, PMCH, GUCA1A, PPARG, FGFR1, CXCL8, AZU1, DPYD, IRS2, PTPRN, HMGCL, ADNP, ATG9B, NQO1, ASPHD2, DLAT, KRT25, PAFAH1B1, ABHD2, NAIF1, PRKCG, HACD3, FURIN, H3C8, FOXO1, TBC1D26, HBZ, MADCAM1, ZHX1, AMY1C, RELN, OR10T2, CDC23, COX8C, PKHD1, SELENOS, CYP4F22, PLXNB1, POC1A, TWIST1, VWF, IL23A, HBEGF, AK3, HBA1, FBRSL1, MAP1B, PARP1, CELF1, NUP107, RBM47, EGF, TBK1, PLK3, CERS3, SGMS1, PDGFD, VIP, MAGOH, TARDBP, PPP2R5C, DGAT2, DCC, PSAP, ARSB, H4C14, TCF4, FAM89B, TF, MTOR, HDAC3, LEO1, SLC18A2, SLC30A8, AVPR1A, TUBB2B, SLC39A5, RPH3A, APC2, LEPR, DSTYK, RPS15A, ABCA1, D2HGDH, IL10, NEDD4L, CDC6, LGI4, ACOT7, SYNGR2, CLEC5A, PPBP, IHO1, LPCAT1, HRAS, ARL6, PANK1, VPS33A, ABHD14B, USP15, PICALM, PTPRS, C6, MAP2K5, CSNK1D, HTR2B, KANK2, CD38, SUN1, HNF1B, C2CD4A, SPIN2A, ATP6AP1, NKX3-1, HEXIM1, STAT3, TRIM8, SYT1, FLOT1, PSMD1, MRTFA, ID2, SLC40A1, NHERF1, OR9G9, RSPO2, INSIG2, SLC34A1, CSTF3, SETMAR, FZD8, BLOC1S4, ITPR3, SETDB2, CHKB, RELA, CC2D1A, DHX35, SIX2, FIS1, LAX1, PNKD, SSTR1, RPS8, CUEDC2, SOS2, F2RL1, CD226, AKAP7, BIRC3, MAPT, MOS, GCAT, ITPR1, ITGA4, ABCD1, CCT4, EGR2, UBA52, TUBA1B, PYDC2, SLIT3, HTRA2, PIGH, KCNJ1, SCYL1, MTHFD1, ARFGAP3, PTPRK, PAG1, SELENON, NR1H3, FGD2, BAX, H2BC15, PPP2R5D, ADAM9, CHST2, CCSAP, ZDHHC8, PTGFR, CCL21, ADCY9, ARL8A, PSMC6, L1CAM, SEMG1, NES, RAG1, MITD1, ATP6V0D1, TNFRSF12A, PDE3B, JAM3, EPS15, KBTBD2, TRAF3, IFT172, MAT1A, DRD2, BTG2, NOD2, UGT1A8, POLR2C, ACADSB, ACTA2, DLL1, MYH9, HES5, SYT15, RNF4, PCK2, TRPV6, PIGV, EDA, EPHB1, NEDD4, DHCR24, URI1, MYH11, LTF, FGR, GNA12, SLC26A9, GSC, LMBRD1, LPCAT4, PUS10, CX3CL1, MALL, KANK1, HTT, OR1D2, SPRR2F, SAMSN1, CCNA2, USP49, CNOT2, STIMATE, SETDB1, IWS1, GYS2, DNAJB6, IL17RB, TIAM1, SKI, MARVELD3, AGAP2, NOS3, CLEC4C, IL27, MRPL21, NDE1, LIMK1, MET, KAT2A, NLGN1, TET1, BCL2L2, AP3M1, TOMM70, ELF3, NEU3, SERPINE2, CTSD, RAB5C, KAT6B, APOL2, PRKAR1A, GJA5, INHA, UBE2L3, PSMB6, MRRF, SUMF1, PIGA, NMUR1, YOD1, HMGA2, TP53BP1, CCNE1, CTSL, LRR1, SULF2, CTSH, PPIA, DMRT1, COPS3, KMT2A, RACK1, POU4F3, GSN, PSMA8, ENPP1, CHD4, SART3, CD274, EDEM3, SELE, OSR1, SUMO1, PTPRE, PRKAG2, CDC42, CREB1, SMAD7, LIN9, RAMP2, ESRRA, HJV, KPNB1, NAGA, CDK7, SLC27A4, PSMC1, SLC27A5, RARB, SRCAP, AKAP13, RIPK1, NFKBIA, GSTO1, ZNF205, TRPM1, TICAM2, WNK3, NTRK1, EPM2AIP1, ABCB10, SPTBN4, WBP4, HSPA6, TRIM25, CACNA1S, TYMS, ZNF207, GATA4, NSMF, DPYSL2, SIPA1L1, MTHFS, MED20, PENK, CTNS, TRIM9, UTS2, CALM3, KCNJ11, RASSF2, UQCR11, CALML3, NUP43, SLC9B2, CSNK1A1L, PID1, F7, GTF3C3, TMEM138, NRXN1, UPF1, AGER, SRSF7, P4HA1, IQGAP1, RAB10, GPR17, RPL34, CDC26, WLS, RBPMS, TFAP2C, INTU, ATG7, FANCE, RNF8, NIFK, PIK3R4, MYLK, DST, AP1S2, RAB3GAP1, NUP133, EIF2B4, FBH1, HPRT1, GABRR3, KCNQ1, WNT4, FN1, FOXP3, IFT20, HLA-G, CD36, TNK2, SYNE1, SLC12A5, TACSTD2, ATP6V1C1, CLDN5, LATS1, OSM, DNLZ, GDF9, RNF128, ARF6, COPZ2, ATP6V0A4, PDGFRA, SIK1, CTNNA1, CCR6, PINX1, CDH8, TGFB1, KCNB1, GALR2, KRT13, OTOG, ELOVL3, WASHC1, ULK1, HJURP, VEGFA, RNF217, SPI1, SLC7A3, ZNF655, F2R, SENP6, SOX30, TXNIP, KAT2B, MAD1L1, SLC7A8, CD63, NFATC1, SGPL1, CDO1, SLC6A8, ACTN2, GRHL3, IL11, MAPK11, TMEM126A, LILRB1, NOS1, TESC, HLA-A, MAP2K4, CPT1A, PIM2, ATP1B1, PARK7, CCN2, KIR2DL1, LPIN1, DHPS, MAP2K3, IL15, EP300, PHKG2, C4A, ENO1, MAP4K5, LCAT, HYAL2, NME5, HCAR1, TP53, DIS3L2, ZMYND10, VAV3, BUD23, PIK3C3, PLCB3, PDIA3, NECTIN1, PTCH1, PCYOX1L, RPGR, FFAR2, DGKZ, GRIN2D, PIGK, MYH7, ERCC2, MUL1, CCT5, AKT1, DPP4, GALNT12, LGALS9, PTRH1, BNIP3, SEC24A, LRRC4, CASQ2, CD84, PLCH1, TCF7, MAP3K7, NCOA1, MAPK3, DDX21, OXTR, FOLR1, NAT8, CCL16, SEH1L, CHRNE, RAG2, FBXO5, RSU1, GNAI3, PAXX, CPLX2, TFB2M, FABP1, ST3GAL1, IFNA21, PALLD, TGM3, DOK4, NABP2, UBE2E2, SMAD4, SYNJ2BP, KIF3B, IRAK3, SLC17A3, RGS14, SLC35B1, BRMS1, ALDH1A2, BBS7, PDE8B, POLD3, SYTL3, FSHR, ADORA2A, SGCA, PDPK1, BUB3, KRTAP3-2, BLOC1S3, CRH, CBLC, OGDH, APOA4, SLC4A5, ARHGAP1, ITIH6, SYT5, CCDC22, BMPR1A, ANKH, AIDA, LRRK2, NCOA3, UNG, CABP4, FSTL4, ZNF622, KCNH5, IKBKG, CUL4A, PP2D1, ABCG5, CSF1R, DAZL, GALNT1, LEPROT, ANKLE2, AHI1, APOL3, GBX1, COMT, BAK1, PIK3CA, RNF19A, HLA-E, MAD2L2, SRF, NCAPD3, KLHL9, RRP9, MAK, PLCG2, SFRP1, CAPN3, STAR, PTK2B, ATP7A, PTPRM, PRPS1L1, DNM1, CKAP2, NR6A1, CAPN1, CSNK1G3, ELOB, HCN4, DBI, CDCA5, CACNA2D2, POU3F3, CXCL10, SH3RF1, MCCC2, TAF1, CCN1, PCP4, PLET1, NRP1, CPNE1, USF1, ZFYVE16, STXBP3, CADM4, WNT16, KCNN2, NUP42, ALS2, NFYA, SSTR3, RAF1, CCR4, VAV1, TRAT1, INPP4B, PIP5K1A, HSDL2, FBL, MYF5, CCL26, GABRA1, NALCN, KLHL40, UBXN2A, DLG4, GATB, RPS2, PARD6B, MECR, POLR2D, MYH10, GPSM3, CLTC, BTC, ABRA, KCNMB4, MTA2, MYO6, ARHGEF17, EIF3H, ZAP70, TNP1, CHSY3, EEF1A1, PLCB1, PDCD4, RNF135, PLAU, FGF7, TERT, UROC1, PHF21A, TAOK2, RFC4, SCN1B, HLA-DRB4, CCNT1, GRID2, SEMA4D, GSTT1, CNTNAP3, ATP6V1G2, PPP1R2B, ELK1, PRDM6, NR1I2, SOX3, AIM2, VPS54, WWC1, LUC7L2, NAP1L4, COX6B1, POLR2K, EBF2, ENY2, ACSM2B, RAB43, TFR2, CH25H, DNAJB2, ITGAV, CYP4F11, SYT7, CASP9, DNM2, ADORA1, PHB1, GFPT1, IFNA5, MAPK1, RPL26, MRPL47, FGFRL1, MTCH1, TOP1, SRPK1, VLDLR, CNOT8, PRDX6, GATD1, NEU1, ZNF350, ADCY1, TRAF6, CD59, DCN, PRKG1, LAMA2, FFAR4, DNAL1, UBC, PCSK5, RAB38, RSL24D1, C1GALT1C1, PTN, JUND, MRM2, CHFR, RGMB, EIF3L, FBXW11, IL1B, FOXA1, PSMF1, SOX17, H3C11, TNFRSF14, SLCO1C1, STRN, VANGL2, MGST1, KDM3A, FADD, SIRT2, UBA3, FFAR1, KIF2C, ELAC2, ARAP1, SH3PXD2B, TRPV4, NPC1L1, GRK5, ADGRE2, PYDC1, DNAJB9, RPS24, RAB29, IFNK, LCE3A, PSMD13, TMED2, BMP8A, PLCG1, FLNA, HMOX1, HIKESHI, WDFY2, PLBD1, TNXB, SERPINA5, GJD2, RAMP1, ITPR2, CEBPB, DDX23, SDC4, KDM5A, SOX4, SON, CLTA, OVOL1, GRIK2, SMG5, RPS6KA5, DLG3, MAP2K6, PTPN1, HCK, PPP2R5B, PPL, IL36RN, CXCL13, LGR4, CIB1, OTX2, IGBP1, PLAGL2, IFIH1, SMARCA2, KCNMB2, SERPINE1, RGS9, PDGFB, EIF2AK3, EFNA5, ERI1, FLT4, KCNK6, ADPGK, RASGRP3, INPP5F, TOMM20, COX6B2, HMOX2, GDPGP1, TTC21B, PCDH15, FUCA1, PALS1, ZNF274, GATA6, ELF4, MAP3K6, MRPL35, CLSTN3, NR0B2, SLC4A9, ZP2, BCL2, PRSS3, CCNF, TGFB3, TMEM102, WWP2, MNS1, EIF2AK1, PLA2G4A, ASB4, PPARGC1A, POLR2G, SMO, B3GAT3, ITGA9, RANBP1, RSF1, NFE2L1, LAT, PPP2R2B, POLE, APOC1, KDM2B, NDUFV3, ASCL1, PIP5K1C, SLC35C1, ATG14, CSNK2A1, WASHC2C, KCNJ2, CHGA, MDM2, PDX1, TRAF2, CYFIP2, DDX47, PSMD9, PDSS2, DUSP1, TRIM15, EFTUD2, GRM3, PCGF2, FOXF1, COX17, CSTF1, MLH1, CHEK1, OTUB1, BMP4, SLC52A3, ATG4B, ANTXR1, EDAR, RIPK3, SH2D1A
Column: pone.0200003.s006.txt--Unnamed_82

Genes (1617): ATP2A1, TH, LRP1, ENPP1, TYMP, KRT7, TMEM100, USP14, MAP7D3, TEC, INSL3, KDELR3, TUBGCP6, RNF10, SREBF1, IL18, PSMB1, VEGFA, NPY2R, CTCF, CNST, PLA2G1B, UQCR10, HEXIM1, DTD1, PMVK, RBFOX2, CELSR3, CPZ, INPP5K, SMG6, HLA-A, OCRL, MAGEE1, HOXD12, PRKCD, COPA, KIF16B, PC, CCL7, TCF7L2, NDUFV3, USP16, SNTG1, HSPA5, XPC, ITPR3, CST1, NUPR1, TTN, MYH11, PODN, PCYOX1, BRAF, SMC5, SLC35H1, TRIM27, PRMT7, SLC31A2, RPL27, INHA, LCMT2, SLC22A25, LEP, METTL14, TRPC4, DYNC1H1, CHCHD1, ERCC4, RPS7, EXOG, BAX, PLCG2, COX6A2, RAB3GAP2, FAH, IKZF4, PYDC2, GSC, CREBBP, RPS27L, ECE1, PPARG, ACSL1, ZMIZ1, SLC1A3, TECPR1, CTSD, RPL35, ATP13A2, NKD2, RPL27A, CDKN2A, AIDA, SUMO1, WNT1, NGFR, DSG2, BHLHA15, CYP17A1, CPD, POLR3G, ANG, PAFAH1B1, HMOX1, OR6Q1, MOXD1, IRF4, HOXD9, KCTD17, PARPBP, HLA-DQB2, C1QTNF1, GFRAL, SCN4B, LPAR3, TDP2, LILRB1, ANGPT2, CHSY1, KPNA2, BCL9, MRPS11, YBEY, RAB10, AJUBA, FGG, NR1H3, MICAL2, MED30, LRG1, PDIA3, DLC1, TRIB3, MEGF8, KDM2B, NINJ1, HES1, CRYAB, BAZ2A, HNRNPD, KIF5C, POLR2I, TAF8, PSMB11, DCX, MRAP2, KLK6, PRRX1, SLC13A3, KEAP1, ATM, SMG1, ADGRE1, ULBP3, RABGAP1L, MED10, APOD, CCN1, ARID5B, RDX, MRTFB, NUP188, DNAJC15, CEP57, MTHFD1L, YWHAH, NFE2L2, GNAI2, MRPL57, IL4, EIF2AK3, DLX6, RAD50, FGF6, FAM170B, SMARCA4, TEX11, CATSPER1, COG2, BLOC1S2, DLL1, DLD, RAD51B, CTSW, RFX1, DHX38, CELF6, PALM, EIF4EBP1, NSF, CYP2D7, ADRA2A, ACOT4, EID3, SRD5A1, KIF4A, RAP1A, GRP, SPHK1, AMTN, PSMD10, SLC25A4, GRIA3, SOSTDC1, ITGA3, SREBF2, PER1, HAND1, ST8SIA5, ANGPTL8, BBS4, THBS1, LPIN2, SH2D1A, MAPK13, EPHB1, BECN2, TNPO2, DNAJC27, TRPM4, PTPRC, CYP39A1, SYNRG, RANBP9, ALDOA, SKIL, RAC1, NTAN1, BPTF, MPL, MILR1, SLC35C1, CPSF3, MDFIC, GABRQ, TEAD1, TWF1, TRAPPC1, CRTAP, ESR1, ID4, OR10J1, GTPBP6, THRB, TSPO, TXNIP, ADAM10, USP49, QKI, SLC9A1, GINS3, HHATL, MTTP, VIP, ACAD9, CALM3, PNCK, IMPA1, ARHGEF25, MAS1, CHRNG, ICE1, EGLN2, CTSC, AP1G2, CPEB1, XCR1, SIRT4, KCNK4, FBN1, GJC3, DGAT2, SHH, PDE2A, SLC4A5, BTG2, PRXL2B, ADCY4, NKX2-5, MC2R, CSK, ARK2N, THBS4, IL1B, NAA10, WARS1, AMIGO3, KMT2A, PRKACB, CASK, GLRA1, MOBP, NAPA, DVL1, MED25, CYP27B1, TSC2, CTBS, NRP1, PKP2, SERPINA3, CCN2, FGR, RPS4X, MOS, SHARPIN, UBA52, SFRP1, FGF4, ARID1A, PARD3, DNAAF11, MNDA, PIK3R3, CDC26, RPL4, ORM2, NIFK, ROBO3, STOX1, KISS1, CCNL2, IL17RC, FOXO1, CBARP, SLC10A3, ITM2B, MAT2A, TRMT61A, TBXT, WNT8B, CCNH, VSNL1, APAF1, DUSP11, H2BC11, TRIM33, TLR7, DAB2IP, KRTAP3-2, EHD1, TMEM120A, FTMT, RPA3, POLR2L, EFNA3, GREM1, ADM2, BMPR1A, TAF5, PUM2, SGCG, SLC4A2, CATSPER2, NDUFAF2, EXOSC1, BEX1, DSE, BLK, BRPF1, FBP1, CHST5, RPS26, MRPL58, EPCAM, EDN1, NTS, SMYD3, KCNK5, NDUFB8, MAEL, UBE2Q1, NPHS1, RPLP2, IFNA2, NOG, OR52E4, CLN6, PARK7, SERPINB6, PCSK2, SURF1, CHIT1, TTK, TYSND1, H2BC14, DTNBP1, SIGLEC16, CLDN18, ENTR1, E2F8, HRG, ERCC1, JAG1, F11R, RPS6KA2, PKD2, CYP11A1, SLC18A2, FASLG, PRKCZ, AKAP5, TPI1, NIPA1, PKDCC, GSTM1, AP2A1, ISG15, GCGR, BMP15, PINK1, RPS6KA1, GOPC, COL12A1, NF2, TRPV4, NOS3, EZH2, HELLS, RAB27A, PLA2G4A, TOR1B, NLGN3, RFC5, DIAPH1, DUSP5, LRPPRC, SLC27A2, RHOU, SLC7A9, BBS1, CYBA, HAUS7, GEM, BAD, PROX2, AP2M1, SNX6, USP48, CTDSP2, FZD6, RPS3, SCAP, ACVR1B, MAP3K12, CHUK, KLK7, C1R, THEMIS, SULT1C2, RNF20, GNAO1, ENPP2, MAP2K7, UNC13D, TRPC6, JUN, TMED2, KAT2A, TPR, NAAA, MAP3K7, PIGY, LUZP1, CATSPERZ, RPL29, LYN, IFNA17, RPS16, OLFM2, IGFBP6, STX1B, CD28, SLC22A5, PHLDB2, SNCA, DGKZ, RAC2, H4C11, MALSU1, XBP1, UBE2E1, BMPR2, PITX2, AKT1, TRAF2, CTBP1, DAB1, CCNB1, ZC3H12A, CDCA8, RXFP2, POSTN, MRPS33, ATG4D, NCS1, CLASP1, INTS4, HIKESHI, TRIM31, PATJ, CXCR3, SPINT1, FOXP1, H3C4, CDKN1B, RAB13, PIM1, KIFAP3, S100A12, HHAT, RPS23, ECT2, WDR43, ZBTB46, SERPINB3, CHMP1A, CEP63, CD86, ALMS1, CHST11, NTRK2, LARS2, GALNT8, FGF18, LIAS, LIN7C, RPLP0, SUFU, NFAM1, MPI, KCNA4, BMI1, CXCL12, PABPN1, CHGA, MESP1, PEX11B, UCP2, FMR1, FABP5, FGB, SPOCK2, TGFBR2, RICTOR, UBE2M, SLC35F6, GCSH, PPP1R3E, IL21, ALDH1A2, DYNLT3, NALCN, NPHP3, ETV1, GPC5, CD40LG, HRAS, CYP3A4, KLF4, IFNA8, POLR3F, LTBR, NECTIN3, MAPK8IP2, GTF2A2, LPGAT1, TDRD5, HDAC6, NAGLU, PSKH1, CYP4F3, ACTG1, ETFA, NDFIP1, ABL1, DUSP18, MET, USO1, GPD1, CNGA4, RBP4, COQ3, FGFR1, MAG, MUC20, SCN11A, PROK2, BCL2L1, BOD1, CNOT10, PSMD11, CA3, HNRNPK, C1QTNF3, PSMA8, H4C14, PIK3R2, IL20RB, NDUFA3, NOTCH1, EPN1, CLIP1, ACSM5, PLCB3, NCKAP1L, GAA, ARFGAP1, CCL1, SSTR4, CHMP3, NTN4, CAPG, NLRX1, MYADM, GJD2, GATA6, FZD9, AKR1B1, BRSK2, MEOX2, DNAJC6, SNRPD1, FOXO4, NHERF1, CRK, RPS6KC1, APOA2, ADAMTS6, MPC2, ERCC3, FLNA, ATP1A2, CX3CR1, AJAP1, PPARD, IFNA6, FAS, RAP2A, PPP1R15A, CENPF, RABEP2, GFAP, IFNAR2, SAMD8, ZNRF3, VILL, TGFBR1, CXCL8, IFNG, H1-4, PDE6B, TSPY10, NOTCH2, FGF12, EMC8, VTI1B, SGPP2, PLPP1, SYT5, TMEM107, MINK1, RAB35, SALL1, HDAC7, CPLANE1, H2AC20, CNTRL, SRPRB, NEK6, GABBR1, ABCF2, KIF26B, ELP1, NFKBIA, FKBP1B, CTSK, HCK, ERBB2, FAM3D, TNF, SRSF1, ACVR1, HMGB1, COL8A1, GAS6, FGF9, PTGER3, IL26, WASF3, ARHGEF6, EIF2A, SELP, KMO, POU1F1, TRIP10, TUBA4A, LIMK1, MKNK2, H2BC1, CCL5, ATP5F1D, CPS1, NSMCE3, CYP4F12, E2F1, OR4B1, NOTCH3, CAMK2D, GJA1, MYO7A, SOST, GPR183, IKBKE, VCX3B, FABP2, SYT8, CXCL13, NR2E1, OR3A2, SNAPIN, APH1B, PLTP, TK1, RAB9A, AP3D1, ACAA1, DLG4, ATF4, BMPR1B, TNFSF4, FGF2, ARL2BP, MYH7, MYO5A, CLK3, AKAP6, SLC30A1, TBX20, DHX8, BAIAP2, GOT1, CD163, ANXA13, NDOR1, GCK, TRDN, TANC1, YARS2, TCF7, CBY1, ABCC5, SORD, BRD7, PGF, EIF4A1, BCL10, YES1, FGF10, PTGS1, VAMP8, SERP2, MAPKAPK5, ME1, EXOC4, ICAM1, WNT7B, PNP, CHRNA4, ZCCHC14, GRAP2, NIT1, HINT1, NELFA, VEGFC, DTX1, NKAP, GCH1, SLC30A6, CRY1, EED, LRP5, CNTFR, ATP1B2, GPR65, MUC17, TFB1M, TTC9B, ENTPD1, IFI16, GPR18, IL36R, AARS2, BMP6, SAR1B, CCNE2, LYNX1, PAX8, G3BP1, TNNC1, PKLR, MAP2K3, RHEB, IL6, FBL, STARD9, SYT1, GNB1, CCL26, PIGM, LAMC1, MYOC, CDK5, S1PR1, KLK8, AK3, RPS19, TMED3, RPS6KA5, MEIS2, PRKAA1, ARRB1, CEBPB, SYT7, SRP54, HAX1, EIF2AK2, ACHE, KIF13A, SPTBN1, CHRNA2, FADD, GDF5, SLC39A4, HELB, TCF4, UBE2K, CALCA, CSF1, VMA21, DDX3Y, ANK2, NCOA3, CDK10, CAV1, ELOVL5, HMGCS2, KEL, COL27A1, FGD3, FBXO25, MYO1G, RAB15, PIGN, DHRS2, FOXC2, RPL41, TSPYL2, GSK3A, MORF4L2, NCF4, DNAH3, NPM1, TWIST1, ASIC4, ADK, CACNA1B, SYTL4, GHRHR, ZNF703, SLC9A7, IL2, OR5M3, PANX1, TULP1, CDK5R1, ENAH, PGLYRP2, OR5AR1, DNM1L, ATP1B4, ALDH8A1, ARAP3, MDM2, XRCC6, CAMK2B, KCNE3, KRT19, DIABLO, TSC1, LAMB2, RNF144A, CDH1, PER2, PCDHB8, PRKD1, AQP6, SLC6A6, MID2, MNAT1, THBS3, MTHFD2, BCL2L14, PCBP1, MAPK1, SDHD, CYP11B2, SLC9A8, MRE11, DDX39B, CCR9, PTPRK, BMS1, PMAIP1, NDUFS3, SLC4A11, CARMIL2, ZGPAT, UIMC1, RIPPLY1, RANBP3L, CAV2, SCN5A, CEACAM1, USP43, DMBT1, CATSPER4, HLA-DQA2, ENSA, FCHO2, CTNNBIP1, ZNF471, HLA-DQA1, SLC38A1, BST1, CNOT11, STAC3, ALDOC, NOL3, MCTS1, GLA, ARID4A, PIK3R6, NFYA, CD44, KCNK13, DLST, LCE1B, PIR, AMBRA1, KCNE2, BLM, PRKN, SOD1, PRKAB2, SPPL2B, MBD2, CLU, OTOG, KIF14, PNPLA5, SLC4A10, WDR81, DUSP6, PACSIN3, IFITM2, FABP1, PTPN2, GCNT2, CTCFL, SERPINB9, PSMD3, FOXD1, H2AC19, LEF1, PYGM, CCL11, KCNIP4, SETX, SEMA6A, RPS4Y1, PARP11, NONO, SNX18, SYT9, ALKBH3, SIN3A, TCERG1, ST8SIA6, GFM2, BCL3, TSNAX, OXT, SFRP2, SHCBP1, EGFR, AIP, PTEN, SCX, ADAM15, TLR4, EDA, NRP2, ITPR1, DLG1, CACNA1A, RORB, FES, DAG1, RIF1, VSIR, GP1BA, PSMB7, PANK3, PEX5, ADAMTS8, CRYGA, HCN3, CACNA1S, HLA-DOA, BECN1, LHX4, COIL, ITGA8, PARP1, DGCR8, FBXO2, KICS2, CXADR, MAPK8IP3, NUP54, OR2AT4, EGFL6, FBLN5, COL4A2, GGTLC2, ADD1, ARHGDIA, CARD9, ROPN1B, GHRL, HK3, TXK, ST3GAL2, GRIK3, KASH5, PSMC2, CNOT6, RHOA, TBX2, AGL, GALNT17, COX10, GPR153, CDC42, SLC33A1, HSPH1, TENM1, RTN4R, NDUFS4, B4GALNT4, RAB14, SCGB3A1, TOR1AIP1, CNOT2, NPR1, HLA-DRB4, TERT, GNPNAT1, TBX21, ZC4H2, BAG6, KITLG, RPS15A, RALY, IRF1, BCL2, ZFP90, ETNK1, CDC40, HLA-DQB1, LGI1, DDX11, SCLT1, GLI2, KIF13B, SERPINF2, JAK2, IFNA5, BMP7, TAB2, MEN1, SZT2, NAP1L2, KCNH1, ADAMTS15, CBS, APEX1, PPP2R5E, HHIPL1, LBR, ACSM3, XRCC1, TRPC3, ADPRHL1, IL1R1, CREBRF, DYNLT1, ALG14, MARCKS, AKT2, GDF9, ARHGAP32, POLR2H, SNRPF, DDR1, MRPS10, SLC16A8, NPC2, AURKAIP1, ODAD1, UBC, IRS2, CHD5, RAB20, IDNK, NSL1, CCR2, EP300, HOPX, RBPJ, SRC, FLOT1, ATP5MJ, TRIM15, NTSR1, PCDH15, EEF1E1, MCOLN2, FAIM2, ITGA1, ABITRAM, FN1, TRIM68, HAO1, KIF21B, RAB11B, HSP90AB1, SLC8A1, UNC13A, TP53BP2, GTF3C5, SH2B2, ARIH2, CORO1A, WNT10A, NCBP2, SRPK1, SDC1, DLL4, GLIS1, ATP6V0E2, TACSTD2, SYT16, MOCS3, RIC1, HS3ST3B1, PSMA7, EBP, TERF1, GTPBP4, ARHGAP35, PRKAA2, GSTM2, SORCS3, APOC3, ID2, POLD4, TRADD, EMX1, CLDN9, SCN8A, GPC4, MICAL1, ATP6AP1, ABL2, ADAMTS5, FGA, NKAIN1, IL23A, XIAP, INS, KIT, ANKRD54, PDYN, U2AF1, ANK1, SLC26A1, INSIG1, GGT5, SLC7A2, ESRRB, CARD16, SERPINE2, TRPV3, SLC17A7, AKR1C3, VAMP7, NCK1, VPS28, TP53, SOX15, GSN, COMMD1, USH2A, TFEB, DNAAF3, THBS2, GAST, ELANE, ANK3, PSMC4, PTN, HEG1, DYNLL1, HIF1A, LIMS2, PKD1, ZNF268, STX6, RAB11FIP4, NABP2, MAPKAPK2, PSMD2, HNMT, SUV39H1, AP1G1, DUSP9, ITGA2, PLA2G6, UQCRB, OPRK1, HLA-DPB1, STX12, PSMD14, CGA, CD40, CATSPERB, HOXA10, SECISBP2, SHOX2, P4HB, POFUT3, GUCA2B, CTNS, TNNT2, TAOK1, CNPY2, HOXA5, PLA2G4C, AMIGO2, HDGF, SOS1, HSD17B4, HHEX, SHMT2, KNG1, PABPC1, PIGV, CRY2, RUNX1, URI1, PDXP, ANAPC2, ESR2, PRKAR1B, AGT, ARHGEF2, RPS6KA6, CHD4, FCN1, COL1A1, DEFA1B, PAX6, SLC5A8, LONP1, CCR7, PTPRZ1, PRKCB, USP17L2, ATP5ME, MAP1LC3B, ERO1A, ZMYM2, CTNNA1, IFITM3, GJB3, GSTO1, NRG1, GYS1, PIK3R1, UQCRC1, PRAMEF10, BRMS1, SYT11, SEC16B, PLCB4, CCL24, CUL1, ADCYAP1, CUZD1, ZW10, USP33, TNKS, BABAM1, RBM10, RANBP1, CHRNE, ENO1, ARV1, PLK1, SUPT3H, KRT17, PIK3IP1, RND2, SHC1, MDM4, PELP1, DAGLA, SERPINB4, IL17A, CCL20, CCL2, UGT1A8, COPS3, ENO3, PRKD2, SCN7A, IFNB1, NCOA1, FZD1, ADORA2B, POLB, CACNA2D1, GCFC2, IMPDH1, RPS6KA3, EIF3C, KPNA3, IFIT1, PRMT1, IDO1, PPM1A, TIAM1, ARC, GALR3, ACKR1, ZNF613, CERS1, TIGAR, HDAC1, RAB11A, BTC, STK11, CD1D, MYBPC3, FOXN4, PSEN1, SLC26A6, SLC22A9, CALM1, AP3M2, INO80C, IL36G, CPNE7, CDC25C, AVPR1A, KRTAP1-5, ATP8B2, PTK2B, PSRC1, GCLC, GRIK5, NOD1, PPP1CB, LRP8, CASP8, MAP3K2, HBEGF, JADE3, RNF6, ST13, SSH3, WTIP, CEBPD, GNE, MUC5AC, ADGRG1, PDK4, PLXNB1, SLC1A5, SBK1, FAP, RPS6KB2, ITGB3BP, TMEM79, GAD2, HYAL2, POLR3A, ACTN4, JADE1, EPHA7, ARMCX3, BAIAP2L2, ORM1, H2AC1, IQGAP1, CCR5, LYVE1, EPO, PSMA4, ATP6V1G2, SCD, EIF3I, DEGS2, STAT6, EIF2B2, MIXL1, MMP12, GBF1, ST7L, CHMP2A, PGAM2, PTPN6, NUF2, OGG1, PSMA2, GALM, HSD17B11, NCK2, MAFB, CMA1, ADH4, H2AB3, CDK1, MED14, SORBS2, SMAD7, SLC14A2, SLIT2, BOD1L2, PTK7, IL4R, VAMP4, MAPK7, SH3RF1, FEM1B, AVP, VAMP3, GPER1, ADIPOQ, TTBK2, GRIN2D, IMMP1L, ATP6V0D1, MAPK12, SH3BP5L, AHCYL1, STAT5A, RNF145, B2M, HOXA3, FLT3, IGFBP4, WDPCP, CDC14A, TOMM7, NCOR1, ANO7, PPM1F, CLIC4, PYCARD, FZD7, LASP1, POLR2A, HSPA1A, NPHP4, YWHAQ, CREB3, SIDT2, INPP5D, EXOSC3, TGFB3, PPP3R1, PDE4D, GPR161, ATP11B, RIDA, PPP2R3A, PIK3CG, PEA15, SLC9A6, CHRNA3, ARHGEF19, DPM2, MAP2K6, TADA2B, MAD2L1, OBSL1, SH3BP1, RAB4A, BAZ1B, ALOX12, MKKS, CCNC, GPAT4, PRDM1, DNAJA3, CPNE1, GABRB2, EPS15, ITGA9, PACSIN1, DKK1, AGTR2, DZIP3, PLPP3, BIRC3, CENPC, CYP1B1, PKM, SLC11A2, CLTA, RPS27A, P2RY8, ITGAV, BTRC, BMP4, SLC17A1, RPS29, FYN, TYROBP, NHLH2, SNX3, PDE4C, MAP1LC3B2, PRKAR1A, ZNF473, RPS27, DDX49, NDRG1, RNF126, HADH, POLR2J, CCND3, EFNA5, GATA1, FFAR3, RPS28, NDN, MMUT, IDI1, TAF13, HAP1, PIBF1, CCS, BICD1, CTSH, MYOG, DLGAP5, ADAP1, SIX1, PPP2R3C, TTLL2, VDAC1, HTATSF1, ADRA1A, HDAC3, SLC35D2, MAPKAP1, HOXB8, IFNA21, SLC22A16, AXIN2, PPARA, ATP6V1A, EXOSC4, PIDD1, SLC2A8, FGFR2, VPS4A, ANKRD7, BPY2, FOS, MPZL1, CRHBP, H4C13, KCNIP3, GOLGA2, HTR3A, ENDOG, ECD, CLSTN3, COL2A1, EEPD1, PTPRQ, ZDHHC17, MTA2, PFN1, CDH23, MMP15, ABCA8, SFN, RARA, ADM, NTRK3
Column: pone.0200003.s006.txt--Unnamed_83

Paper: PMC6049916 (part 28 of 145)
